Source: Rummagene, which extracts columns of genes from supplementary tables. Genes are given as human symbols even where the study used another organism, and not in the table's order.

Genes (5): ADAMTS4, MMP13, MMP3, ADAMTS5, GAPDH
Column: OMCL2019-7810320.nxml--Gene
Caption: according to the manufacturer's instructions. The primers used in this study are listed in **Table 1**  Sequences of primers used for qRT-PCRForward (5′–3′)Type II collagenAggrecanMMP3MMP13ADAMTS4ADAMTS5GAPDH

Paper: PMC6954474
